Paper: PMC12733086
Source: Rummagene, which extracts columns of genes from supplementary tables. Genes are given as human symbols even where the study used another organism, and not in the table's order.

Column: ijms-26-11942.nxml-Table_1-Gene
Genes (9): ACTB, CHI3L1, DCN, FN1, GAPDH, HPRT1, ITGB3, LOX, SERPINB2
